Source: Rummagene, which extracts columns of genes from supplementary tables. Genes are given as human symbols even where the study used another organism, and not in the table's order.

Genes (10): DCTPP1, ACOT7, PHGDH, BUD23, TUBA1A, COTL1, CCT7, TMED5, PRMT1, DDIT4
Column: 41467_2022_29139_MOESM8_ESM.xlsx-Figure_S5-Unnamed_2; 41467_2022_29139_MOESM8_ESM.xlsx-Figure_S5-Unnamed_12

Genes (10): DDIT4, BUD23, PHGDH, CCT7, TMED5, DNMBP, COTL1, DCTPP1, PRMT1, ACOT7
Column: 41467_2022_29139_MOESM8_ESM.xlsx-Figure_S5-Unnamed_13

Genes (12): GAPDH, BUD23, DCTPP1, COTL1, PHGDH, TUBA1A, DDIT4, ACOT7, PRMT1, TMED5, CCT7, MARS1
Column: 41467_2022_29139_MOESM6_ESM.xlsx-Data_S3b-Unnamed_1
Caption: or fixed. The siRNA sequences used in this study are listed in Supplementary Data **3a**  Supplementary Data 3

Genes (385): MZT2B, BUD23, PPA1, SNRPB, CNN3, GLO1, PRMT1, GALK1, IFNGR1, SARAF, ATP13A2, APPBP2, SELENOF, PRKCSH, ARRB2, SINHCAF, UBL5, LIG1, RPL19, COX7A2, MARCKS, GPX4, UBXN1, PPIB, CCNH, NPC2, CORO1B, NT5DC2, RPLP1, PRDX6, SNRPD1, CDC37, COTL1, SNRPE, GSK3A, BRAT1, MZT2A, PRCP, OAZ1, ESD, IMPDH1, CCT4, UBE2T, STRN4, ELOB, STRAP, SSRP1, TMEM165, HACD2, CSDE1, MED25, RPS8, TOMM7, NDUFS8, TUBA1A, RBX1, HSPA9, AURKA, RPL5, CLUH, HNRNPF, ERF, TMED2, NME3, LSM5, CS, PABPC4, UQCRQ, KDELR1, EIF3K, YY1AP1, H2AZ1, MARS1, FARSB, DDT, SUCLG1, MTPN, GTPBP2, KHSRP, RNF26, NUTF2, NMRAL1, ALG3, POLR2E, MTHFD1, THAP4, LSM7, NOP53, NDUFB8, MAP7D1, RNASEK, GUCD1, TRA2A, BRI3, ZNHIT1, METTL26, TMEM126B, STIP1, E2F4, PTMS, UQCR10, GPI, RPL29, RBM26, GSTP1, IMPDH2, NIF3L1, SYNGR2, COX7A2L, UQCRC2, B3GAT3, DNAJC7, SRRT, GINS1, AHCY, ORC6, AP2A1, MIDN, BSG, PSMD4, RPLP0, CKAP5, AP2M1, NUP62, PSMA4, PHC2, SIVA1, SRSF7, VAT1, SF3B2, ENO1, RPS9, TMEM208, MFN2, EIF4G2, FAU, SLIRP, ATF3, PARK7, RHOA, IRF3, MRPL4, IDH3B, DCUN1D5, BABAM1, ANKHD1, COPG1, PYGO2, VIM, ARL2, KRTCAP2, HDGF, HMGN1, COX8A, UBE2E1, TMBIM6, POLG, RANGRF, PGP, DEK, PSMA7, CKB, CD81, REPS1, POLR2J3, PTPRF, RPL32, PREB, DDB1, SELENON, PRPF8, B4GALT3, SAMD1, NDUFB1, PITPNA, AAMP, TFRC, RPL14, PHB2, ATOX1, MAZ, SYMPK, TMED5, ACOT7, USP10, BTBD1, DCTN4, JUN, RNF167, HMGA1, HSPD1, ARL6, UBB, IMMP1L, COX4I1, ATP5PO, ATP5PF, FERMT2, HNRNPA1, ADAMTS1, KXD1, GUSB, DRAM2, AHSA1, EIF3I, METAP2, RACK1, TAGLN2, GANAB, ACLY, MLF2, TPR, PSMB4, SLC1A5, ATP1A1, PFN1, DYNLL1, PSMC4, OGA, DDX56, RPL28, RBM39, MSH6, CAPZB, SNRPD3, EIF3G, IGF2R, SRRM2, MDH1, TSC22D1, TPX2, MYBBP1A, YIF1B, DDIT4, MAD2L1, ALG8, RRM1, RFC2, RAC3, CDC42BPA, MLLT1, HDAC1, SLC3A2, PDCD5, UBC, RUSC1, PRELID3B, MDH2, S100A10, EPB41L2, ALDH18A1, ESPL1, MIF, C5orf24, AAAS, HDDC2, RPS16, PLEKHJ1, MRPL21, PHGDH, ARPC5, ARL6IP1, BTF3, RSRC2, ATP5ME, FUZ, ARPC1A, GMPPA, TMSB10, AP2S1, UBA52, ETFA, RPL37, GLRX5, ALDOA, MRPL9, ALDH9A1, SLC25A3, MCM6, NACA, XPO1, SLC25A23, DCTPP1, ATP5MC2, YBX3, HNRNPA2B1, MCM7, CAPNS1, NUCB2, CHD4, CCT7, SLC50A1, TFG, TMEM258, IARS2, MRPS27, PSENEN, ATP5F1A, NAP1L1, SARS1, SLC66A1, NDUFAF4, MRPS21, CCT6A, UNC119, UAP1, TXNL4A, NAPA, SRPK1, EXOSC5, VPS26A, ATP5MJ, RPS5, RCC1, APH1A, PSMB6, TMA7, ID3, EIF2B4, DEAF1, BAP1, MIF4GD, MYL6B, ATP6V0C, KLC2, NICOL1, PLRG1, P4HB, EEF1B2, PGAM5, HNRNPU, RPS2, NDUFA13, ABCF2, PFDN5, RNF44, MYL6, ANP32A, RPS15A, ERI3, POLR2F, EEF1A2, TMEM219, ACTG1, NOP58, HYOU1, MTA2, XRCC6, ARID5B, COMMD6, TAF10, PKM, NDUFAB1, FKBP8, CUL1, RPL41, APEH, MARCKSL1, CD9, ATP5MF, POLR2J, RPS11, TRIM65, COPS7A, TYMS, GSPT1, EIF1, BTBD2, SHMT2, YWHAE, TIMMDC1, CENPV, TUBA1C, RPS23, CLPTM1L, TMUB2, DUSP14, SNRPD2, MOB1A, POLR2A, UROD, APLP2, PPIA, COX7C, RPS14
Column: 41467_2022_29139_MOESM5_ESM.xlsx-Data_S2-Unnamed_1
Caption: ≥ 1, we obtained 1870 common peaks covering 1508 mRNAs in both CLIP1 and CLIP**2**  Supplementary Data 2

Paper: PMC8931120
